Paper: PMC9494039
Gene lists read by software from the paper's tables and supplementary files (Rummagene). Names were converted to human gene symbols, whatever the organism studied; row order is not kept.

Column: mmc4.xlsx-Sheet1-Unnamed_0
Caption: and CCR2, resulted in reduced transcytosis of two or more rAAVs (Figure 6 and **Table S4**)  Table S4. siRNA screening to identify receptors that mediate transcytosis of AAV across the BBB
Genes (27): AGER CCR2 CDC50A CNR1 CNR2 EGFR EPHA2 FCGRT HBEGF IGF1R IGF2R INSR LDLR LEPR LRP1 LRP2 LRP8 M6PR MELTF MSR1 PTAFR SCARA3 SCARA5 SCARB1 TFRC TNFRSF1A TNFRSF1B
